Paper: PMC9387650 (part 1 of 2)
Gene lists read by software from the paper's tables and supplementary files (Rummagene). Names were converted to human gene symbols, whatever the organism studied; row order is not kept.

Column: LSA-2021-01297_TableS6.xls-PhiNoTis40_FDRpt1-Gene_Name
Genes (1461): A4GALT, A4GNT, AASDH, ABCC4, ABCC5, ABHD12, ABHD17B, ABHD3, ABHD8, ABL1, ACADS, ACBD4, ACCS, ACKR1, ACSF3, ACSL5, ACTR1B, ADAM22, ADAM9, ADAMTS6, ADAMTSL4, ADAT1, ADD1, ADGRL3, ADHFE1, ADISSP, ADK, ADO, ADORA2B, ADPRM, ADTRP, AFAP1, AFAP1L1, AFF4, AGA, AGAP4, AGT, AIF1L, AIMP2, AKIP1, AKR1B15, AKR1C3, AKR7A2, ALB, ALDH16A1, ALDH8A1, ALDOB, ALG3, ALOX12B, AMACR, AMDHD1, AMDHD2, AMPD3, AMPH, ANAPC4, ANGEL1, ANGPT4, ANKFY1, ANKIB1, ANKK1, ANKLE2, ANKRD12, ANKRD33B, ANKRD54, ANKRD9, ANPEP, ANXA5, AOPEP, AP1G2, AP2M1, AP5S1, APOL4, APTX, ARFGAP3, ARGLU1, ARHGEF26, ARHGEF35, ARHGEF39, ARHGEF7, ARL17A, ARL17B, ARL2, ARL4D, ARPP19, ARVCF, AS3MT, ASAH1, ASAH2, ASAH2B, ASIP, ATAD2, ATE1, ATF4, ATF5, ATG10, ATG12, ATG14, ATG16L2, ATG4C, ATOSA, ATP12A, ATP6V0A2, ATP6V0E2, ATP6V1D, ATP7B, ATP8A2, ATP9A, ATP9B, ATXN10, AVEN, B2M, B3GALNT1, B3GALNT2, B3GALT5, B3GLCT, B4GALT7, BACE2, BAG6, BAIAP2L1, BAIAP2L2, BARD1, BCAR1, BCAS4, BCL7A, BCO2, BEAN1, BEND6, BICD1, BIN1, BIRC3, BKGD, BLM, BLOC1S2, BRD3, BRF1, BSG, BTBD6, BTBD7, BTN2A1, BTN3A2, BTN3A3, BUD13, BUD23, C11orf24, C12orf43, C17orf100, C1QTNF4, C1QTNF8, C20orf204, C2CD4B, C4A, C8orf48, C9orf85, CA13, CA3, CABLES2, CACNB2, CALML4, CAMTA2, CAND1, CAPG, CAPN12, CAPZA2, CAPZB, CARD16, CARS1, CARS2, CASP6, CASP7, CASP8, CASTOR1, CATSPERB, CATSPERT, CBLN3, CBX1, CCDC107, CCDC122, CCDC125, CCDC137, CCDC15, CCDC152, CCDC169, CCDC171, CCDC32, CCDC50, CCDC57, CCDC8, CCDC85C, CCHCR1, CCL15, CCL16, CCL23, CCL26, CCNE1, CCNO, CCS, CCT8, CCZ1B, CD164, CD2AP, CD80, CDC26, CDC27, CDC45, CDCA7L, CDK11A, CDO1, CDRT4, CDS2, CDX1, CEACAM21, CEBPZ, CELSR1, CEND1, CENPX, CEP120, CEP68, CFAP263, CFAP410, CFAP69, CGGBP1, CHCHD2, CHCHD7, CHD1L, CHEK2, CHIA, CHMP3, CHMP6, CHPT1, CHRNA5, CHRND, CHURC1, CISD1, CIZ1, CKB, CLCA2, CLDN23, CLEC12A, CLEC12B, CLEC18A, CLEC1B, CLEC5A, CLHC1, CLK2, CLN6, CLPTM1, CLTB, CNDP2, CNGA4, CNIH1, CNOT6L, CNTNAP3, CNTRL, COL16A1, COL1A2, COL6A1, COLGALT2, COMMD10, CORO2A, COX14, COX5A, COX6B1, COX7A1, CPAP, CPLX1, CPNE1, CPSF2, CPT1B, CRACR2B, CRB2, CREB5, CRHBP, CRHR2, CRYBG2, CRYL1, CRYM, CRYZ, CRYZL1, CSE1L, CSNK1A1L, CST7, CTDSPL2, CTSS, CWF19L2, CXCL16, CXCL5, CXXC5, CYB5R2, CYP21A2, CYP4F12, CYYR1, DACT2, DAGLB, DAPK1, DAW1, DBNDD1, DCAF4, DCAKD, DCTN5, DCUN1D2, DDIAS, DDR2, DDT, DDTL, DDX21, DDX51, DDX55, DECR2, DEFA1B, DEMA1, DENND10, DGCR6L, DHRS4, DHRS4L2, DIP2B, DIPK1C, DIS3, DKK3, DNAAF1, DNAH11, DNAI2, DNAJB12, DNAJC15, DNAJC18, DNASE2, DNM1, DOCK1, DOP1A, DPH5, DPYSL4, DRICH1, DTD1, DUS1L, DUS3L, DUSP1, DVL1, DVL3, DYRK4, DZIP1L, EBPL, ECEL1, ECHDC2, ECHS1, ECRG4, ECSCR, EDC3, EFCAB13, EFCAB14, EGLN2, EHD3, EID1, EIF2A, EIF2AK4, EIF2B2, EIF2S1, EIF3CL, EIF4E, EIF4E2, EIF5AL1, ELAC2, ELOF1, ELP2, EMC1, EMC2, EMC9, EML1, EML3, EML6, ENTPD6, ENY2, EPB41L2, EPB41L4B, EPDR1, EPHB4, ERAP1, ERAP2, ERCC8, ERGIC3, ERI3, ERICH1, ERVH48-1, ESPN, ESR1, ESYT2, ETNK1, ETV7, EXOC2, EXOSC6, EYA3, F7, FAM114A1, FAM13C, FAM153A, FAM174B, FAM174C, FAM177A1, FAM186A, FAM193A, FAM194C, FAM20C, FAM216A, FAM227A, FAM24B, FANCM, FARSA, FBH1, FBLL1, FBLN7, FBN1, FBXL3, FBXL5, FBXO38, FBXO6, FCGR1A, FEZ2, FGB, FGL2, FHIP1A, FIS1, FKBP4, FLT4, FLYWCH2, FMO4, FN3KRP, FNDC9, FOXK1, FOXN2, FOXRED1, FPGT, FSBP, FTSJ3, FURIN, FXYD5, FZD3, G3BP2, GAA, GABPA, GABRA5, GAL3ST2, GALNT14, GATB, GATD3, GCAT, GCN1, GDPGP1, GEMIN5, GFER, GGCX, GGT5, GINM1, GJC1, GKN1, GLIPR1L2, GLIS3, GLO1, GLRX5, GM2A, GMPR2, GNA12, GNAO1, GNB5, GNPDA1, GNRH2, GOLGA2, GOLGA6L4, GOLGA8N, GOLGA8S, GON7, GOT1, GPATCH2L, GPC6, GPR146, GPR150, GPR35, GPSM2, GPX3, GRAMD1B, GRAMD4, GRHPR, GRIK1, GRK4, GRP, GRTP1, GSDMB, GSDMD, GSDME, GSK3B, GSKIP, GSPT1, GSTZ1, GTF2A2, GUCD1, GUF1, GUSB, GXYLT2, H1-7, H2AC8, H2BC12, HACL2, HAGH, HAUS2, HDAC2, HDAC7, HDHD2, HDHD3, HDHD5, HEATR3, HEATR4, HEATR5A, HEATR6, HECW2, HELQ, HEXA, HIBADH, HIBCH, HIF1AN, HLA-A, HLA-C, HLA-DOB, HLA-DQA1, HLA-DQA2, HLA-DQB1, HLA-DQB2, HLA-DRB1, HLA-DRB5, HLA-F, HLCS, HMCES, HMGB1, HNRNPA3, HNRNPM, HOXA9, HOXB1, HOXB2, HOXC13, HOXC4, HPCAL4, HPF1, HPS5, HRCT1, HSBP1L1, HSD11B1L, HSD17B13, HSD17B8, HSD3B7, HSF2BP, HSPA8, HTATIP2, HUS1, HYAL3, IBA57, IFFO1, IFFO2, IFIT5, IFNAR2, IGF2R, IGFALS, IGSF5, IKBIP, IKZF5, IL11RA, IL17RC, IL23A, IL32, INPP5E, INSYN2A, INTS13, INTS4, INTS8, INTS9, INVS, IPPK, IQCB1, IREB2, ISCU, ISG20, ISLR, ISM1, IST1, ITGB3BP, ITPK1, JAKMIP1, JMJD8, JRK, KANSL1, KANSL1L, KAT8, KBTBD11, KCNA1, KCNMA1, KCTD20, KCTD9, KDSR, KHNYN, KIF26A, KIF3A, KIF6, KIFAP3, KIFBP, KL, KLF13, KLHDC4, KLHDC7A, KLHL35, KLHL36, KLHL5, KLHL7, KLKB1, KNOP1, KRI1, KRR1, KRT6C, KSR1, KTN1, L3HYPDH, LACC1, LACTB2, LAIR2, LAPTM4B, LARGE1, LARS1, LASP1NB, LCA5L, LCAT, LCMT1, LCN10, LCN12, LDAH, LDB3, LDLRAD4, LEKR1, LEMD2, LEPROTL1, LGALS2, LGALS3, LGI3, LIG3, LILRA6, LILRB3, LIMD1, LIN7B, LIPA, LITAF, LMAN1, LMTK2, LNPEP, LNPK, LONP2, LPCAT3, LRATD2, LRCH3, LRMDA, LRP11, LRR1, LRRC25, LRRC3, LRRC37A, LRRC37A2, LRRC49, LRRC69, LRRN1, LRWD1, LSG1, LTBR, LTV1, LYNX1, LYSMD4, MAEA, MAFG, MALSU1, MAN1C1, MAN2B2, MANEA, MAP1B, MAP1LC3A, MAP3K11, MAPK11, MAPKAPK3, MARK3, MAST4, MASTL, MAT1A, MATN3, MB21D2, MBD5, MCF2L, MCM3AP, MCPH1, MCTP1, MDH1, ME2, MEAF6, MED15, MED16, MED20, MED22, MED8, METTL22, METTL27, METTL2A, MFF, MFNG, MFSD6L, MGMT, MGRN1, MICA, MICAL2, MICAL3, MICB, MIF, MINDY4, MIPEP, MIS18A, MKNK2, MKRN2, MLKL, MLST8, MMP10, MMS22L, MMUT, MOCOS, MOGS, MORF4L1, MOSPD3, MPC1, MPHOSPH8, MPIG6B, MPP2, MPST, MRGPRE, MRI1, MRNIP, MROH8, MRPL21, MRPL3, MRPL34, MRPL39, MRPL40, MRPL48, MRPL51, MRPS18A, MRPS21, MRPS9, MS4A4A, MSH2, MSH6, MTCL1, MTHFD1, MTHFD1L, MTHFS, MTIF3, MTMR3, MTMR6, MTMR7, MTRF1L, MVB12A, MVP, MX2, MYCT1, MYDGF, MYH9, MYO15A, MYO5C, MYOF, MZT1, N4BP2L1, NAA35, NAAA, NADSYN1, NAGPA, NALCN, NALF1, NAP1L4, NAPG, NAXD, NAXE, NBPF3, NCAPD2, NCOA3, NDUFA10, NDUFA11, NDUFA12, NDUFAF1, NDUFC2, NDUFS5, NECAP1, NEFH, NEK2, NEK3, NELFB, NFATC3, NFKBIB, NFRKB, NGEF, NHERF1, NIPA2, NLGN2, NLRP1, NMB, NME1, NME2, NME4, NME6, NMI, NMT1, NNAT, NOC3L, NOD2, NOL6, NOP58, NOS2, NOSIP, NOXRED1, NPC1, NPRL3, NR1H2, NRGN, NRIP3, NRN1, NRN1L, NSA2, NSL1, NSUN4, NT5C3B, NTAQ1, NUDT14, NUDT18, NUDT2, NUDT6, NUP50, NUP54, NUP85, OAZ1, OCIAD1, ODC1, OGFOD1, OLFM4, OLIG1, OLR1, OPN4, OR5K2, ORC6, OSBPL5, OSBPL8, OSER1, OTOGL, OTUB1, OVGP1, P4HA1, P4HA2, P4HA3, PABIR1, PAK1, PALM, PARK7, PARP4, PARP6, PARVB, PATZ1, PBLD, PCBP3, PCDHB11, PCDHB16, PCDHB5, PCDHB8, PCDHB9, PCGF3, PCLO, PCM1, PCNX1, PCP4, PCTP, PDE4A, PDE9A, PDGFB, PDSS1, PDZD7, PDZD8, PELI2, PEPD, PEX10, PEX26, PEX6, PFKL, PFN1, PGM5, PHF2, PHIP, PHLPP1, PHLPP2, PHYH, PI4KA, PIAS1, PICK1, PIGN, PIGP, PIK3CA, PILRB, PITRM1, PJA2, PKD2L1, PKP4, PLA2G4C, PLA2G7, PLAAT2, PLBD2, PLD3, PLEC, PLEKHA8, PLEKHG6, PLEKHH3, PLIN3, PLK2, PLOD1, PLOD2, PLPP1, PLPPR2, PLSCR1, PLXDC1, PNMA8A, PNP, POGLUT1, POLDIP3, POLM, POLR1A, POLR2E, POLR3E, POLR3K, POM121, POMZP3, POU5F1, PPA1, PPARA, PPIC, PPIL3, PPM1H, PPP1R1C, PPP1R2, PPP2R1B, PPP5C, PPWD1, PRDM15, PRDX6, PRELID3A, PRMT5, PRNP, PRORP, PRPF4, PRPSAP2, PRR12, PRR15, PRRG4, PRSS35, PRSS53, PSMA3, PSMA6, PSMC3, PSMG1, PSMG4, PSORS1C1, PSORS1C2, PSPH, PTCD1, PTER, PTP4A3, PTPA, PTPN1, PTPN12, PTPRO, PWP2, PXYLP1, PYGL, QRSL1, R3HCC1L, RAB14, RAB20, RAB38, RAB40C, RABL2B, RACK1, RAD52, RAI14, RALBP1, RAMP1, RANGRF, RAP2A, RAPGEF1, RASA3, RASL11A, RASSF9, RBL2, RBM11, RBM18, RBM23, RBM44, RBP1, RCBTB1, RELT, REX1BD, RFFL, RFX7, RGL1, RGP1, RGS7BP, RHBDD3, RIOK1, RIOK3, RIT1, RMC1, RMI2, RMND1, RNASE4, RNASEH2B, RNASEH2C, RNASET2, RNF183, RNF8, RNGTT, RNPEP, ROBO3, ROMO1, RPL36AL, RPL39L, RPL41, RPL8, RPLP0, RPP25, RPP40, RPS25, RPS26, RPS3, RPS9, RPUSD1, RRAGD, RRM2, RRM2B, RRP1, RRP12, RRP36, RSPH4A, RTN4, RTN4RL1, RUFY1, RWDD1, RWDD2B, RXRA, RYBP, S100A14, S100A16, S1PR3, SAE1, SAP30BP, SAR1A, SARAF, SAXO2, SAYSD1, SCAMP2, SCAMP5, SCAP, SCFD2, SCG2, SCGB3A1, SCGB3A2, SCN9A, SCO2, SCTR, SCX, SDAD1, SDC3, SDHC, SDS, SEC11A, SEC14L3, SEC16A, SEC22C, SEC31B, SEC61G, SEC63, SEMA3F, SERF1A, SERF1B, SERHL2, SERP1, SERPINA3, SERPINA5, SERPINB7, SERPINB8, SERPINB9, SERPINF2, SERTAD3, SETMAR, SF3A3, SFI1, SFXN3, SFXN4, SGCD, SGSM2, SH2B1, SH3BP1, SH3BP2, SH3TC1, SHISA2, SHMT1, SIDT1, SIGIRR, SIRAL1, SIRPB1, SIRPB2, SKA2, SKIC2, SLC16A1, SLC17A7, SLC22A14, SLC22A15, SLC23A1, SLC25A29, SLC25A35, SLC26A1, SLC27A2, SLC2A8, SLC34A2, SLC35A1, SLC35B4, SLC35D1, SLC35E2B, SLC35E4, SLC36A1, SLC37A3, SLC41A3, SLC46A3, SLC52A1, SLC52A2, SLC5A4, SLC5A8, SLC67A1, SLC6A16, SLC6A7, SLC71A2, SLFN13, SLFN5, SMARCB1, SMC2, SMC5, SMC6, SMCO4, SMG5, SMG9, SMIM1, SMIM12, SMIM26, SMOX, SMPD2, SMU1, SMYD4, SNAI3, SNAP25, SNAP29, SNRNP25, SNRNP27, SNRPB, SNW1, SNX10, SNX16, SNX19, SNX21, SNX27, SOCS4, SOD1, SON, SORL1, SPAG1, SPART, SPATA13, SPG21, SPINDOC, SPINK2, SPINK5, SPIRE1, SPIRE2, SPNS1, SPON2, SPOUT1, SRD5A3, SRP14, SRPK2, SRPRB, SRR, SRSF10, SRSF4, ST3GAL4, ST6GAL1, ST6GALNAC1, STARD10, STARD3NL, STAT5A, STEAP1, STEAP2, STEAP3, STING1, STK33, STMN4, STN1, STOML2, STON1-GTF2A1L, STON2, STRN4, STX17, STX2, STXBP2, STXBP4, STYX, SUGCT, SULT1A1, SULT1A2, SUMO3, SV2B, SYCE3, SYN2, SYNDIG1L, SYNGR3, SYT1, SYTL2, TAC3, TACC2, TADA2A, TAMM41, TANGO2, TAPBP, TAS2R10, TBC1D23, TBC1D8, TC2N, TCAIM, TCF19, TCF4, TCFL5, TCTN3, TDRD3, TEKT5, TEN1, TEX10, TEX264, TEX9, TFIP11, THAP3, THAP5, THAP7, THG1L, THOC5, THUMPD3, THYN1, TIAM2, TIGAR, TIMP3, TIMP4, TLCD2, TLCD3A, TLDC2, TLE5, TLK1, TLR2, TM2D2, TM2D3, TMBIM1, TMC2, TMED9, TMEM115, TMEM121B, TMEM129, TMEM161B, TMEM165, TMEM17, TMEM184B, TMEM184C, TMEM209, TMEM217, TMEM220, TMEM236, TMEM267, TMEM273, TMEM38B, TMEM50B, TMEM51, TMEM52, TMEM80, TMEM94, TMEM9B, TMTC1, TMX1, TOB1, TOP1MT, TOP2B, TOPBP1, TOR4A, TOX4, TPBG, TPBGL, TPCN2, TPRA1, TPSG1, TRANK1, TRIB3, TRIM23, TRIM27, TRIM29, TRIM4, TRIM66, TRIM69, TRIP11, TRIP4, TRIQK, TRNT1, TRPC4AP, TRPM2, TRPT1, TRPV2, TRPV6, TSEN2, TSG101, TSPAN10, TSPAN15, TSPAN3, TSPAN33, TSPAN4, TSR1, TSSC4, TTC12, TTC3, TTC39C, TTC7A, TTC7B, TTYH3, TUBB2A, TUBB2B, TULP3, TUSC1, TVP23C, TXNDC16, TXNDC17, TXNL4A, TXNRD2, TYW1B, UBASH3A, UBE2D1, UBE2G2, UBN1, UBTD2, UBXN2A, UCHL1, UCHL5, UCKL1, UFD1, UFSP2, UGGT2, ULK1, UNC119B, UPK3A, UQCC1, UQCC6, URB1, URI1, UROS, USP21, USP22, USP30, USP39, UST, UTP4, UVSSA, VAPA, VARS2, VASH1, VDAC2, VEZT, VIP, VIPAS39, VLDLR, VN1R1, VPS11, VPS18, VPS26A, VPS26C, VPS37B, VPS50, VPS53, VXN, WASHC1, WASHC2C, WASHC3, WBP2NL, WBP4, WDPCP, WDR18, WDR26, WDR37, WDR4, WDR41, WDR45B, WDR6, WFIKKN1, WHAMM, WNT3, WRAP53, WRAP73, WSB2, XKR9, XRRA1, YBEY, YEATS4, YIPF5, YPEL3, ZBTB1, ZBTB12, ZCCHC14, ZCCHC4, ZFAND2A, ZFAND3, ZFP28, ZFP57, ZFYVE27, ZKSCAN3, ZMAT2, ZMYM5, ZMYND15, ZMYND8, ZNF100, ZNF134, ZNF175, ZNF177, ZNF181, ZNF213, ZNF219, ZNF23, ZNF248, ZNF251, ZNF254, ZNF333, ZNF35, ZNF496, ZNF519, ZNF550, ZNF592, ZNF600, ZNF646, ZNF667, ZNF706, ZNF717, ZNF718, ZNF732, ZNF764, ZNF79, ZNF841, ZNFX1, ZNG1A, ZNHIT3, ZNHIT6, ZSCAN23, ZSCAN26, ZSCAN9, ZWINT, ZYX

Column: LSA-2021-01297_TableS4.xls-allbyall_FDRpt1-Gene_Name
Genes (2006): A4GALT, A4GNT, AADAC, AAK1, AASDH, ABCC4, ABCC5, ABCD3, ABCG1, ABHD12, ABHD12B, ABHD17B, ABHD8, ABL1, ABO, ABTB2, ABTB3, ACADL, ACADS, ACCS, ACKR1, ACOT1, ACP6, ACSF3, ACSL5, ACSS3, ACTN3, ACTR1B, ACTR3C, ACTR8, ADA2, ADAM23, ADAM32, ADAMTS10, ADAMTSL4, ADAT1, ADCY3, ADCY9, ADGRA3, ADGRE1, ADGRL3, ADHFE1, ADISSP, ADK, ADO, ADORA2B, ADPRM, ADTRP, AFAP1, AFAP1L1, AFF4, AGA, AGAP4, AGMAT, AGT, AGTRAP, AIF1, AIF1L, AKIP1, AKR1B15, AKR1C3, AKR7A2, ALB, ALDH16A1, ALDH3B2, ALDH9A1, ALDOB, ALX4, AMACR, AMDHD1, AMFR, AMPD3, AMPH, ANAPC13, ANAPC4, ANGEL1, ANKEF1, ANKH, ANKIB1, ANKK1, ANKLE2, ANKRD12, ANKRD22, ANKRD27, ANKRD33B, ANKRD34B, ANKRD54, ANKRD9, ANP32A, ANPEP, ANTXRL, ANXA5, AOAH, AOC1, AOPEP, AP1G2, AP1M2, AP2B1, AP3M1, AP3M2, AP3S2, AP5S1, APIP, APOL4, APP, APTX, ARFGAP3, ARFGEF2, ARG1, ARHGAP22, ARHGAP24, ARHGAP27, ARHGAP40, ARHGEF10, ARHGEF16, ARHGEF19, ARHGEF26, ARHGEF35, ARHGEF7, ARK2N, ARL17A, ARL17B, ARL4D, ARNT, ARPC2, ARPC5, ARPIN, ARPP19, ARRB2, ARRDC1, ARSI, ARSJ, ART5, AS3MT, ASAH1, ASAH2B, ASAP3, ATE1, ATF1, ATF4, ATF5, ATG10, ATG12, ATG14, ATG16L2, ATP12A, ATP1A4, ATP23, ATP6V0A2, ATP6V0E2, ATP6V1D, ATP7B, ATP8A1, ATP8A2, ATP9A, ATP9B, ATRIP, ATXN1, ATXN10, AURKC, AVEN, B2M, B3GALNT1, B3GALNT2, B3GALT5, B3GLCT, B3GNT2, B3GNT3, B4GALNT1, B4GALT7, BACE2, BAG6, BAIAP2L1, BAIAP2L2, BAK1, BARD1, BBOX1, BBS2, BBX, BCAR1, BCL11A, BCL2, BCL2L10, BCL7A, BCO2, BDH2, BEAN1, BEND6, BEST3, BIN1, BIRC3, BKGD, BLK, BLM, BLOC1S2, BLTP3A, BMAL1, BMI1, BNIP3L, BOK, BRD3, BSG, BTBD7, BTN2A1, BTN3A2, BUD13, BUD23, C10orf67, C10orf90, C11orf24, C12orf43, C17orf100, C1GALT1, C1QTNF8, C21orf91, C2CD4B, C4A, C5orf63, C7orf25, C8B, C8orf88, C9orf85, CA13, CA3, CABLES2, CACNB1, CACNB2, CALM3, CALML4, CALML5, CAMLG, CAMTA2, CAND1, CAND2, CAPG, CAPN12, CAPN7, CAPRIN2, CAPZA3, CAPZB, CARD16, CARD9, CARHSP1, CARS1, CARS2, CASP10, CASP6, CASP8, CASQ1, CASQ2, CASTOR1, CAT, CATSPERB, CATSPERT, CBLN3, CBR4, CBS, CBX1, CCDC107, CCDC122, CCDC125, CCDC137, CCDC15, CCDC152, CCDC158, CCDC169, CCDC171, CCDC32, CCDC50, CCDC57, CCDC78, CCDC82, CCDC90B, CCHCR1, CCL15, CCL23, CCL26, CCN6, CCNA2, CCNB1, CCNE1, CCNO, CCSAP, CCT8, CCZ1, CCZ1B, CD24, CD2AP, CD79B, CD80, CDC16, CDC26, CDC27, CDCA7L, CDH15, CDH23, CDK3, CDKN2B, CDO1, CDR2L, CDRT4, CDS1, CDX1, CEACAM21, CELSR1, CENPK, CENPP, CENPS, CENPX, CEP120, CEP152, CEP44, CEP63, CER1, CERS4, CFAP263, CFAP410, CFAP69, CFAP77, CGGBP1, CHAF1A, CHCHD2, CHCHD7, CHD1L, CHEK2, CHIA, CHMP3, CHMP6, CHPT1, CHRNA5, CHRNB1, CHRND, CHTOP, CHURC1, CIB1, CISD1, CIZ1, CKAP2, CKB, CLCN1, CLCNKB, CLDN15, CLDN23, CLDN3, CLEC12A, CLEC12B, CLEC18A, CLEC18C, CLEC1B, CLEC4C, CLEC4F, CLEC5A, CLHC1, CLN6, CLOCK, CLPTM1, CLTB, CMA1, CNDP2, CNIH1, CNOT6L, CNST, CNTN1, CNTN4, CNTNAP4, CNTRL, COA1, COL12A1, COL16A1, COL18A1, COL1A2, COL21A1, COL24A1, COL5A3, COL6A1, COL9A3, COLGALT2, COMMD10, COPG2, COPS3, COQ8A, CORO2A, CORO6, COX14, COX5A, COX6B1, COX7A1, COX7A2L, CPAP, CPEB4, CPLX1, CPNE1, CPSF1, CPSF2, CPT1B, CRACR2B, CREB5, CREG2, CRHR2, CRIPT, CRIPTO, CRYBB3, CRYL1, CRYM, CRYZ, CRYZL1, CSE1L, CSGALNACT1, CST7, CTNNA1, CTNND2, CTSS, CWF19L1, CWF19L2, CXCL16, CXCL17, CXXC5, CYB5R2, CYP21A2, CYP39A1, CYP4F11, CYP4F12, CYTH2, CYYR1, DAGLB, DAPK1, DAW1, DBNDD1, DBNL, DCAF4, DCAKD, DCTN5, DDAH1, DDIAS, DDO, DDT, DDTL, DDX21, DDX51, DDX55, DDX59, DECR2, DEFA1B, DELE1, DEMA1, DENND10, DENND6B, DGCR6L, DGKQ, DHFR, DHRS1, DHRS4, DHRS4L2, DIAPH1, DIP2B, DIPK1C, DIRAS1, DIS3, DIS3L, DKK3, DLG1, DLG5, DMRT2, DNAAF1, DNAAF11, DNAH11, DNAJB12, DNAJC10, DNAJC15, DNASE2, DNM1, DNPEP, DOCK1, DOCK10, DOP1A, DOP1B, DPP7, DPY19L1, DPYSL4, DRC4, DRG2, DRICH1, DSP, DTD1, DUOX1, DUS1L, DUS3L, DVL3, DYNC1LI1, DYNC2LI1, DYRK4, EBPL, ECHS1, ECRG4, ECT2, EDC3, EFCAB13, EFCAB14, EFHB, EGLN2, EHD3, EHMT1, EHMT2, EID1, EIF2A, EIF2AK4, EIF2B2, EIF2S1, EIF3CL, EIF4E2, EIF4E3, EIF5A, EIF5AL1, ELAC2, ELMO1, ELMOD1, ELOF1, ELP2, ELP3, EMB, EMC1, EMC9, EML1, EML2, EML3, EML6, ENTPD6, ENY2, EPB41L4A, EPB41L4B, EPDR1, EPHB4, EPSTI1, ERAP2, ERCC3, ERCC8, ERICH1, ERLEC1, ERVH48-1, ESPN, ESPNL, ESR1, ETFDH, ETNK1, ETV7, EVA1B, EXOC2, EXOC3, EXOC4, EXOSC6, EYA1, EYA3, EZH2, F2R, FABP7, FAM107B, FAM114A1, FAM117B, FAM153A, FAM174B, FAM174C, FAM177A1, FAM216A, FAM221A, FAM227A, FAM24B, FAM3B, FAM47E, FAN1, FANCM, FARSA, FBH1, FBLL1, FBN2, FBXL3, FBXO15, FBXO27, FBXO38, FBXO4, FBXO45, FBXO6, FCGR1A, FCGR2B, FCGR3B, FCHO1, FCHO2, FDFT1, FDX1, FEZ1, FEZ2, FGL2, FHIP1A, FHIP1B, FHL3, FIGNL1, FLCN, FLT4, FLYWCH1, FLYWCH2, FMO4, FN3KRP, FNDC9, FOXA1, FOXF1, FOXN2, FOXN4, FOXRED1, FPGT, FTCDNL1, FTSJ3, FURIN, FZD3, G3BP2, G6PC2, GAA, GABPA, GABPB1, GABRA5, GALC, GALNT14, GALNT17, GALNT3, GART, GATA5, GATC, GATD3, GCAT, GCDH, GCN1, GCSH, GDE1, GDF7, GDI2, GDPGP1, GET1, GFPT1, GGCX, GGH, GGT1, GGTLC2, GINM1, GLB1L, GLDC, GLIPR1L2, GLO1, GLRX5, GLTP, GM2A, GNA12, GNA15, GNAO1, GNB5, GNG10, GNG2, GNG3, GNG7, GNRH2, GOLGA2, GOLGA6L4, GOLGA7B, GOLGA8H, GOLGA8N, GOLGA8O, GOLGA8Q, GOLPH3L, GOT1, GPATCH2L, GPC6, GPIHBP1, GPR108, GPR146, GPR150, GPR160, GPR17, GPR35, GPX3, GRAMD1B, GRAMD4, GREP1, GRHL1, GRHPR, GRID1, GRIK1, GRIN3B, GRK1, GRK4, GRTP1, GSAP, GSDMB, GSDMD, GSDME, GSK3B, GSKIP, GSPT1, GSTM3, GSTO2, GSTT2B, GSTZ1, GTF2A2, GTF2H5, GTF2IRD2, GTSF1, GUCD1, GUF1, GUSB, GXYLT2, H1-0, H1-7, H2AC8, H2BC12, H3-3A, HACE1, HAGH, HAL, HBS1L, HCAR2, HCAR3, HDAC2, HDHD2, HDHD3, HDHD5, HEATR4, HEATR5A, HEATR6, HELQ, HEXA, HIBADH, HIBCH, HIF1AN, HINT2, HLA-A, HLA-C, HLA-DOB, HLA-DQA1, HLA-DQA2, HLA-DQB1, HLA-DQB2, HLA-DRB1, HLA-DRB5, HLA-F, HLA-G, HLCS, HMG20A, HMGB1, HMGN4, HNRNPA3, HNRNPUL1, HOGA1, HOMER1, HOMER3, HORMAD1, HOXA5, HOXA9, HOXB1, HOXB2, HPCAL1, HPCAL4, HPD, HPF1, HPS5, HRCT1, HRH4, HSBP1L1, HSD11B1L, HSD17B12, HSD17B13, HSD17B8, HSD3B7, HSF2BP, HTATIP2, HTRA1, HYAL3, IBA57, IFFO1, IFIT5, IFNAR2, IFT74, IGF2R, IGFALS, IGSF11, IGSF5, IGSF8, IKBIP, IKBKE, IKZF5, IL11RA, IL16, IL17RA, IL17RB, IL17RC, IL23A, IL32, IL33R, ING5, INHBA, INHBB, INPP5B, INPP5E, INSYN2A, INTS11, INTS13, INTS4, INTS9, INVS, IPPK, IQCB1, IQGAP1, IRAK1BP1, IRS2, IRX4, IRX6, ISCU, ISLR, ITGA7, ITGB3BP, ITGB5, ITPA, ITPK1, IWS1, JAKMIP1, JARID2, JRK, KANSL1, KANSL1L, KAT14, KAT2B, KATNA1, KBTBD13, KCNIP3, KCNJ11, KCNMA1, KCNS3, KCTD1, KCTD20, KCTD9, KDELR3, KDM4B, KDSR, KHNYN, KIAA1143, KIAA1217, KIAA1671, KIF16B, KIF26A, KIF3A, KIF6, KIF9, KIFAP3, KIFBP, KIR3DL1, KL, KLF12, KLF13, KLHDC4, KLHDC7A, KLHL10, KLHL35, KLHL36, KLHL7, KLK12, KLKB1, KNOP1, KRI1, KRR1, KRT24, KRT6C, KRT72, KRT80, KSR1, KTN1, KYAT3, L1TD1, L3HYPDH, LACC1, LACTB, LACTB2, LAIR2, LAMB4, LAPTM5, LARGE1, LCA5L, LCAT, LCMT1, LCN12, LDAH, LDB3, LDHC, LEMD2, LEPROT, LGALS2, LGALS3, LGI3, LIAT1, LIG3, LILRA6, LILRB1, LILRB3, LIMCH1, LIMD1, LIMK1, LIN7B, LINGO1, LIPA, LIPE, LIPG, LIPN, LMAN1, LMBRD1, LNPEP, LNPK, LONP2, LPCAT1, LPCAT3, LRATD2, LRCH4, LRMDA, LRP11, LRR1, LRRC20, LRRC37A, LRRC37A2, LRRC61, LRRC7, LRRN1, LRWD1, LSMEM1, LTA4H, LTBR, LTV1, LURAP1, LY6D, LYNX1, LYSMD2, LYSMD4, MAB21L4, MADCAM1, MAEA, MAFG, MALL, MAML3, MAN1C1, MAN2B2, MANEA, MAP1B, MAP1LC3A, MAP3K11, MAP3K2, MAP3K9, MAPK11, MAPK8IP1, MAPKAPK3, MAPRE3, MAPT, MARK3, MAST2, MAST4, MASTL, MAT1A, MB21D2, MBD5, MCF2L, MCF2L2, MCFD2, MCM3AP, MCOLN2, MCOLN3, MDFIC, MDGA1, MDH1, ME2, MEAF6, MED12L, MED15, MED16, MED18, MED20, MED22, MED25, MED8, METTL18, METTL22, METTL27, METTL2A, MFAP3L, MFF, MFN2, MFSD6L, MGAT4C, MGMT, MGRN1, MGST2, MGST3, MICA, MICAL2, MICAL3, MICB, MIF, MILR1, MINDY4, MIPEP, MIS18A, MISO1, MKKS, MKNK2, MKRN2, MLKL, MLST8, MMP10, MMS22L, MMUT, MOCOS, MORF4L1, MORN3, MORN4, MOSPD3, MPHOSPH8, MPIG6B, MPP2, MPPED1, MPST, MPZL3, MRGPRE, MRI1, MRNIP, MROH8, MRPL1, MRPL14, MRPL21, MRPL28, MRPL3, MRPL34, MRPL36, MRPL39, MRPL40, MRPL48, MRPS21, MRPS9, MRS2, MS4A4A, MSH2, MSH3, MSH4, MSH6, MTAP, MTCL1, MTERF4, MTHFD1, MTHFS, MTIF3, MTMR3, MTMR6, MTMR7, MTNAP1, MTPN, MTRES1, MTRF1L, MUS81, MVB12A, MVB12B, MVP, MX2, MXRA7, MYADML2, MYCT1, MYH14, MYH9, MYLK2, MYO15A, MYO15B, MYO5C, MYOF, MYRFL, NAA35, NAAA, NAB2, NACAD, NADSYN1, NAGA, NAGPA, NALCN, NAP1L4, NAPG, NAPRT, NARF, NARS2, NAXD, NAXE, NBN, NBPF10, NBPF3, NCAPD2, NCF2, NCOA3, NDFIP1, NDUFA10, NDUFA12, NDUFA9, NDUFAF1, NDUFAF4, NDUFAF8, NDUFC2, NDUFS4, NDUFS5, NECAP1, NEFH, NEK11, NEK3, NELL2, NEMP2, NFATC3, NFRKB, NFXL1, NFYB, NGEF, NIPAL2, NIPSNAP1, NIPSNAP3A, NLGN2, NLRP1, NLRP2, NME1, NME2, NME4, NME6, NMI, NMT1, NOC3L, NOD2, NOL6, NOP16, NOS2, NOSIP, NOTCH4, NOXRED1, NPC1, NPRL3, NQO2, NR1H2, NRG1, NRIP3, NRN1, NRN1L, NSA2, NSFL1C, NSUN4, NT5C3B, NT5M, NTAQ1, NTPCR, NUDCD3, NUDT13, NUDT14, NUDT2, NUDT6, NUMB, NUP50, NUP54, NUP85, OAT, OBSCN, ODC1, OGFOD1, OLFM4, OLIG1, OLR1, OPN4, OR5K2, OR7A5, ORC6, OSBPL5, OSBPL7, OSBPL8, OSCAR, OSER1, OSGIN2, OTOGL, OTUB1, OVGP1, P2RX1, P2RX4, P4HA2, P4HA3, PAAF1, PABIR1, PACRG, PADI6, PAK1, PALM2AKAP2, PAPSS2, PARD6G, PARK7, PARP10, PARP15, PARP4, PARP6, PARVB, PARVG, PBLD, PCBP1, PCBP3, PCDHB11, PCDHB16, PCDHB5, PCDHB8, PCDHB9, PCDHGA9, PCGF2, PCGF3, PCM1, PCP4, PCSK4, PDE4A, PDE4C, PDE9A, PDF, PDGFB, PDHX, PDK2, PDLIM7, PDSS1, PDZD7, PDZD8, PEAR1, PEBP4, PELI2, PEPD, PEX26, PEX6, PFDN1, PFKL, PFN2, PGAP4, PGLYRP4, PGM2, PGM5, PGPEP1, PGR, PHACTR3, PHACTR4, PHIP, PHLPP1, PHLPP2, PHYH, PI4KA, PIAS1, PIAS4, PICK1, PIGH, PIGN, PIGP, PIK3C3, PIK3CA, PILRA, PILRB, PIP4K2B, PITRM1, PJA2, PKD2L1, PLA1A, PLA2G4C, PLA2R1, PLAAT1, PLBD2, PLCG2, PLEC, PLEKHA8, PLEKHG6, PLEKHH3, PLIN3, PLOD1, PLOD2, PLPBP, PLPP4, PLPPR2, PLSCR1, PLXDC1, PNKD, PNMA8A, PNP, PNPLA7, POGLUT1, POLB, POLDIP3, POLI, POLM, POLR1A, POLR1G, POLR1H, POLR2E, POLR2J2, POLR3D, POLR3K, POM121, POMZP3, POU5F1, PPA1, PPARA, PPDPFL, PPIC, PPIE, PPIL3, PPM1H, PPM1M, PPME1, PPP1R13B, PPP1R13L, PPP1R14B, PPP1R2, PPP1R27, PPP2R1B, PPP4C, PPP4R1, PPP5C, PPWD1, PRDM15, PRDX6, PRELID1, PRELID3A, PRH1, PRMT2IP, PRMT5, PRMT7, PRNP, PROB1, PROM2, PRORP, PRPF4, PRPF6, PRPH2, PRPSAP2, PRR12, PRR15, PRR4, PRSS22, PRSS35, PRXL2A, PSAPL1, PSIP1, PSMA3, PSMA6, PSMC3, PSMG4, PSORS1C1, PSORS1C2, PSPH, PTAFR, PTCD1, PTER, PTGR3, PTPA, PTPN1, PTPN12, PTPN21, PTTG1, PWP1, PWP2, PXYLP1, PYGB, PYGL, PYROXD2, QRFPR, QRSL1, QSOX1, R3HCC1L, RAB11FIP4, RAB20, RAB38, RAB40B, RAB40C, RAB5IF, RABL2B, RAC3, RACK1, RAD51AP2, RADIL, RAET1G, RAI14, RANBP9, RAP2A, RAPGEF1, RASA3, RASL11A, RASSF4, RASSF9, RBBP9, RBFA, RBL2, RBM18, RBM23, RBM44, RBP1, RCBTB1, RDH13, RDH5, RELT, REPIN1, RFNG, RFWD3, RGL1, RGS12, RGS7BP, RGS9, RHBDD3, RHCG, RIC8A, RIF1, RIOK1, RIOK3, RMC1, RMI2, RNASE4, RNASEH2B, RNASEH2C, RNF112, RNF144B, RNF181, RNF182, RNF183, RNF4, RNGTT, RNPEP, ROBO3, ROM1, RPH3A, RPL12, RPL22L1, RPL36AL, RPL39L, RPL8, RPL9, RPLP0, RPP25, RPP40, RPS25, RPS26, RPS3, RPS9, RPSA, RPTOR, RPUSD1, RRAGD, RRP1, RRP12, RRP15, RSPH4A, RTN2, RTN4, RTN4RL1, RUFY1, RWDD1, RWDD2B, RWDD3, RXRA, RYBP, S100A1, S100A14, S100A16, S100B, S100P, SAAL1, SACM1L, SAE1, SAP25, SAR1A, SARAF, SAXO2, SAYSD1, SCAMP2, SCAMP5, SCAP, SCFD2, SCGB3A1, SCGB3A2, SCN9A, SCO2, SCTR, SCUBE2, SCX, SDAD1, SDC3, SDHC, SDS, SEC11A, SEC11C, SEC14L3, SEC14L6, SEC16A, SEC16B, SEC22C, SEC31B, SEC61G, SEC63, SELENOW, SEMA3F, SEMA6C, SERF1A, SERF1B, SERGEF, SERHL2, SERINC2, SERP1, SERPINA3, SERPINA5, SERPINB5, SERPINB8, SERPINB9, SERPINF2, SERTAD3, SETD9, SEZ6, SF3A3, SFI1, SFTPD, SFXN3, SFXN4, SGCA, SGCD, SGF29, SGIP1, SGSM2, SH2B1, SH2D3A, SH3BP1, SH3BP2, SH3TC1, SH3YL1, SHC2, SHISA2, SHISA5, SHKBP1, SHMT1, SHROOM1, SIDT1, SIGLEC12, SIRAL1, SIRPB1, SIRPB2, SIRT3, SIRT6, SIVA1, SIX6, SKIC2, SLC12A6, SLC13A4, SLC15A2, SLC16A1, SLC16A9, SLC17A7, SLC19A1, SLC20A2, SLC22A14, SLC22A15, SLC23A1, SLC23A3, SLC25A24, SLC25A29, SLC25A34, SLC25A41, SLC26A8, SLC27A2, SLC28A2, SLC2A8, SLC2A9, SLC30A9, SLC34A2, SLC35A1, SLC35B4, SLC35E2B, SLC35E4, SLC36A1, SLC37A3, SLC39A10, SLC39A2, SLC41A3, SLC44A3, SLC44A5, SLC46A3, SLC47A1, SLC49A4, SLC52A1, SLC52A2, SLC5A4, SLC5A8, SLC5A9, SLC67A1, SLC68A1, SLC6A16, SLC6A7, SLC71A2, SLFN13, SLFN5, SMARCB1, SMC2, SMC5, SMC6, SMCO4, SMG5, SMG7, SMG9, SMIM1, SMIM10L1, SMIM12, SMIM26, SMOC1, SMOX, SMPD2, SMYD4, SNAI3, SNAP25, SNAP29, SNRNP25, SNRNP27, SNW1, SNX10, SNX16, SNX19, SNX21, SNX29, SNX31, SNX6, SOCS6, SOD1, SON, SPAG1, SPART, SPATA20, SPATA6L, SPATA7, SPG21, SPINDOC, SPIRE1, SPIRE2, SPNS1, SPON2, SPOUT1, SPTSSB, SRD5A3, SRGAP3, SRP14, SRPK2, SRPRB, SRR, SRSF10, SRSF4, SSH2, SSTR3, ST3GAL4, ST3GAL6, ST6GAL1, ST6GAL2, ST6GALNAC1, ST7L, STAP2, STAR, STARD10, STARD3NL, STAT5A, STEAP1, STEAP2, STEAP3, STIM2, STING1, STK24, STK33, STMP1, STN1, STON1-GTF2A1L, STON2, STX17, STX2, STX6, STXBP4, STYX, SULT1A1, SULT1A2, SULT1C2, SULT2B1, SUOX, SUPV3L1, SV2B, SV2C, SYCE1L, SYCE3, SYN2, SYNDIG1L, SYNGR3, SYNRG, SYS1, SYT1, SYT17, SYTL2, TAC3, TACC2, TACO1, TACSTD2, TADA2A, TAF1C, TAGLN, TANGO2, TAPBPL, TARS3, TAS2R10, TAS2R4, TASOR, TATDN3, TBC1D12, TBC1D23, TBC1D3L, TBC1D8, TBC1D9B, TBCA, TBX1, TC2N, TCAIM, TCERG1L, TCF19, TCF4, TCF7, TCFL5, TCTN3, TDRD3, TDRD5, TEF, TEKT5, TELO2, TEN1, TEPSIN, TERF2IP, TEX10, TEX264, TEX9, TF, TFB2M, TFF3, TFIP11, TGM1, TGM3, TGOLN2, THAP3, THAP5, THAP7, THG1L, THOC5, THUMPD3, THYN1, TIAM2, TIGAR, TIMM13, TIMP4, TLCD2, TLCD3A, TLE5, TLK1, TLR10, TM2D2, TM2D3, TM9SF2, TMBIM1, TMBIM4, TMC2, TMCO1, TMED9, TMEM121B, TMEM126A, TMEM129, TMEM132D, TMEM176A, TMEM176B, TMEM18, TMEM184B, TMEM184C, TMEM209, TMEM217, TMEM220, TMEM230, TMEM236, TMEM245, TMEM266, TMEM273, TMEM38B, TMEM41B, TMEM50B, TMEM52, TMEM63C, TMEM79, TMEM80, TMEM8B, TMEM94, TMEM9B, TMOD2, TMPRSS13, TMPRSS2, TMPRSS9, TMX1, TNKS2, TNNI1, TOB1, TOM1, TONSL, TOP1MT, TOP2B, TOPBP1, TOR1B, TOR4A, TOX4, TP53I13, TPBG, TPCN2, TPRA1, TPSG1, TRAPPC4, TRIB3, TRIM14, TRIM27, TRIM29, TRIM38, TRIM4, TRIM66, TRIM69, TRIOBP, TRIP11, TRIP4, TRIQK, TRIT1, TRMO, TRNT1, TRPC4AP, TRPM2, TRPT1, TRPV2, TRPV6, TSEN2, TSG101, TSKS, TSPAN15, TSPAN17, TSPAN3, TSPAN33, TSPAN4, TSPO, TSR1, TSSC4, TSTD1, TTC12, TTC3, TTC39C, TTC7A, TTC7B, TTC9, TTF2, TTYH3, TUBB2A, TUBB2B, TULP3, TULP4, TUSC1, TVP23C, TXNDC16, TXNDC17, TXNL4A, TYMS, TYW1, TYW1B, UBASH3A, UBE2G2, UBE2Z, UBR4, UBXN2A, UCHL1, UCKL1, UFD1, UFSP2, UGGT2, ULK1, UNC13C, UNG, UPK3A, UQCC1, URB1, URI1, UROS, USP22, USP36, USP39, UST, UTP4, UTS2, UVSSA, VAMP8, VANGL1, VARS2, VASH1, VASP, VCPKMT, VDAC2, VEZT, VLDLR, VN1R1, VNN1, VNN2, VPS11, VPS16, VPS37B, VPS50, VPS53, VSIG10, VSIR, VWA8, VWDE, VXN, WARS2, WASHC1, WASHC2C, WASHC3, WBP2NL, WBP4, WDPCP, WDR11, WDR18, WDR26, WDR37, WDR4, WDR41, WDR45B, WDR6, WFIKKN1, WFS1, WHAMM, WNT3, WRAP73, WSB2, WWP1, XKR9, XPNPEP3, XRCC2, XRRA1, YBEY, YEATS4, YIPF5, YPEL3, YWHAZ, ZBTB1, ZBTB12, ZBTB42, ZCCHC14, ZCCHC4, ZDHHC11, ZDHHC21, ZEB1, ZFAND2A, ZFAND3, ZFHX4, ZFP28, ZFP57, ZFPM1, ZFYVE27, ZKSCAN3, ZMAT2, ZMIZ2, ZMYM1, ZMYND8, ZNF100, ZNF106, ZNF134, ZNF175, ZNF181, ZNF197, ZNF211, ZNF219, ZNF248, ZNF25, ZNF251, ZNF254, ZNF273, ZNF30, ZNF333, ZNF34, ZNF432, ZNF436, ZNF496, ZNF519, ZNF550, ZNF569, ZNF592, ZNF600, ZNF641, ZNF646, ZNF667, ZNF717, ZNF718, ZNF732, ZNF764, ZNF79, ZNF805, ZNF814, ZNF841, ZNG1A, ZNHIT1, ZNHIT6, ZP3, ZSCAN23, ZSCAN26, ZSCAN31, ZSCAN9, ZWINT, ZYX
